Paper: PMC8636500
Source: Rummagene, which extracts columns of genes from supplementary tables. Genes are given as human symbols even where the study used another organism, and not in the table's order.

Column: 41598_2021_Article_2712.nxml--Gene_name
Caption: petals using the RNeasy Plant Mini Kit (Qiagen, Hilden, Germany). Then, gel electrophoresis by **1**  Primers used for qRT-PCRSUMO1SIZ1SODCATAPXGRP5CSOATGADGABA-TSSADHHSP70HSP90Actin
Genes (9): ALDH18A1, ALDH5A1, APEX1, CAT, GAD1, HSPA1A, OAT, SOD1, SUMO1
